Source: Rummagene, which extracts columns of genes from supplementary tables. Genes are given as human symbols even where the study used another organism, and not in the table's order.

Genes (111): KLF2, PRF1, CCAR1, PIK3C3, IFI16, SGCB, KDM6A, ARNT, PXDN, EPOR, PTGER2, STAT6, ATF3, PDCD4, DST, IL6, MMP14, MAPK1, ELP1, ATF6, NR3C1, S1PR2, PTPN11, EPHB2, ENG, DIP2A, CDK13, CREB1, LMNB1, TXNIP, CD200, HSP90B1, NOTCH2, RORA, UBE4B, MFN2, NR4A1, BPNT1, ABL2, NCOA3, BCL2, CCL2, OGT, HES1, JUN, LYN, TGFB2, MAPKAPK2, ZFP36, GDNF, BRD3, LEPR, TGFBR2, NNT, NR4A2, NFE2L2, RUNX1, LRPAP1, EGR1, FN1, STC1, PSEN2, APP, SHPRH, BCL2L13, EIF2AK4, FAS, AKT3, EPAS1, SLC1A1, PRKAA1, CTSV, SPP1, FGFR2, MIA3, PRDX2, PTPRB, NFYA, ERN1, BAX, ALKBH1, SVIP, IL1R1, BMAL1, TXN, DTNA, CDK12, POR, ABCC1, ATM, NEGR1, PIK3R1, HDAC4, POLK, SPEG, AGO2, THBS1, TIA1, SLC7A11, BCOR, TP53, TLR4, CYGB, RBL1, ANGPT1, WASHC1, CREM, MET, CAMSAP2, KITLG, GPD2
Column: bioengineering-10-00621.nxml--Symbol
Caption: gene in the transcriptomic networks is listed in Table 2 (6 h-stored groups) and **Table 3**  Ingenuity-pathway-analysis-based transcriptome profiles of the 12 h-stored hBM-MSCsABCC1ABL2AGO2AKT3ALKBH1ANGPT1APPARNTATF3ATF6ATMBAXBCL2BCL2L13BCORBMAL1BPNT1BRD3CAMSAP2CCAR1CCL2CD200CDK12CDK13CREB1CREMCTSVCYGBDIP2ADSTDTNAEGR1EIF2AK4ELP1ENGEPAS1EPHB2EPORERN1FASFGFR2FN1GDNFGPD2HDAC4HES1HSP90B1IFI16IL1R1IL6JUNKDM6AKITLGKLF2LEPRLMNB1LRPAP1LYNMAPK1MAPKAPK2METMFN2MIA3MMP14NCOA3NEGR1NFE2L2NFYANNTNOTCH2NR3C1NR4A1NR4A2OGTPDCD4PIK3C3PIK3R1POLKPORPRDX2PRF1PRKAA1PSEN2PTGER2PTPN11PTPRBPXDNRBL1RORARUNX1S1PR2SGCBSHPRHSLC1A1SLC7A11SPEGSPP1STAT6STC1SVIPTGFB2TGFBR2THBS1TIA1TLR4TP53TXNTXNIPUBE4BWASHC1ZFP36

Paper: PMC10215669
